Paper: PMC6441841
Gene lists read by software from the paper's tables and supplementary files (Rummagene). Names were converted to human gene symbols, whatever the organism studied; row order is not kept.

Column: v1.xml-Table_1-Name_in_text; v1.xml-Table_2-Unnamed_1
Genes (11): CCL2, CCL5, CXCL10, EGF, IL13, IL17A, IL18, IL2, IL4, IL6, VEGFA

Column: v1.xml-Table_1-Alternative_and_Systemic_Names
Genes (8): CCL11, CCL2, CCL3, CCL5, CX3CL1, CXCL10, CXCL2, IL17A
